Paper: PMC6817565 (part 2 of 3)
Gene lists read by software from the paper's tables and supplementary files (Rummagene). Names were converted to human gene symbols, whatever the organism studied; row order is not kept.

Column: DataSheet_1.xlsx-supplementary_table_2-supplementary_table_2_Genes_in_lightcyan1_module
Caption: two included piRNAs. Module brown consisted of hsa_piR_000627, hsa_piR_005553, and 2,721 other genes ( **Supplementary Table 1**)  Click here for additional data file
Genes (86): ACSF2, ADIRF, AGAP3, ANO9, BCR, BRAT1, C20orf144, C21orf58, C2CD2L, CCND1, CEMIP2, CIC, CPLANE1, CUL9, DNAI1, DRICH1, DTX1, DUS1L, EHMT1, ENDOV, ESPN, FRMD3, GAK, GGT1, GLMP, GMDS, GPR152, GPT, HIP1, IDH3G, IWS1, IZUMO1, KDM4B, KLK4, KRT19, LYRM1, MACROH2A1, MBD3, MFSD1, MYO15B, MZT2A, NDRG2, NDST1, NDUFV1, NOP14, PACS1, PFKFB4, PICK1, PIEZO2, PLEKHG2, PNPLA7, POLN, PPFIA1, PPM1K, PRR15, PRR5, PXDC1, RBBP8NL, RCBTB1, RNF223, ROGDI, RPS6, RSPO3, SCRT1, SLC12A3, SLC16A8, SLC25A39, SMARCA4, STEAP3, SWI5, SYTL1, TBC1D2B, TMEM92, TNS3, TONSL, TSHZ3, TTC7A, UBE2O, UBXN6, VEGFC, WDR59, WNT7B, ZACN, ZG16B, ZNF169, ZNF517

Column: DataSheet_1.xlsx-supplementary_table_2-Unnamed_1
Caption: two included piRNAs. Module brown consisted of hsa_piR_000627, hsa_piR_005553, and 2,721 other genes ( **Supplementary Table 1**)  Click here for additional data file
Genes (87): ACSF2, ADIRF, AGAP3, ANO9, ASB3, BCR, BRAT1, C20orf144, C21orf58, C2CD2L, CCND1, CEMIP2, CIC, CPLANE1, CUL9, DNAI1, DRICH1, DTX1, DUS1L, EHMT1, ENDOV, ESPN, FRMD3, GAK, GGT1, GLMP, GMDS, GPR152, GPT, HIP1, IDH3G, IWS1, IZUMO1, KDM4B, KLK4, KRT19, LYRM1, MACROH2A1, MBD3, MFSD1, MYO15B, MZT2A, NDRG2, NDST1, NDUFV1, NOP14, PACS1, PFKFB4, PICK1, PIEZO2, PLEKHG2, PNPLA7, POLN, PPFIA1, PPM1K, PRR15, PRR5, PXDC1, RBBP8NL, RCBTB1, RNF223, ROGDI, RPS6, RSPO3, SCRT1, SLC12A3, SLC16A8, SLC25A39, SMARCA4, STEAP3, SWI5, SYTL1, TBC1D2B, TMEM92, TNS3, TONSL, TSHZ3, TTC7A, UBE2O, UBXN6, VEGFC, WDR59, WNT7B, ZACN, ZG16B, ZNF169, ZNF517

Column: DataSheet_1.xlsx-supplementary_table_3-supplementary_table_3_Target_genes_of_hsa_pir_000627
Caption: two included piRNAs. Module brown consisted of hsa_piR_000627, hsa_piR_005553, and 2,721 other genes ( **Supplementary Table 1**)  Click here for additional data file
Genes (1522): AADAT, AARS2, ABCA1, ABCA2, ABCB8, ABCB9, ABCC11, ABCD1, ABCF2, ABHD12, ABHD14A, ABHD16B, ABHD17B, ABHD8, ABL1, ABTB1, ACAP3, ACER2, ACKR3, ACLY, ACOX3, ACSF3, ACTB, ACTMAP, ACTN1, ACTR1B, ADAM15, ADAMTS1, ADAMTS7, ADAR, ADAT3, ADCY1, ADCY2, ADCY3, ADD1, ADGRA2, ADGRG1, ADGRL1, ADNP, ADNP2, ADPRS, ADRB2, AGAP1, AGAP3, AGAP9, AGPAT3, AHCTF1, AK2, AKAP8L, AKT1, AKT1S1, AKT2, ALG12, ALKBH5, ALKBH7, ALOX12, AMDHD2, AMFR, AMN, ANAPC11, ANAPC2, ANGEL1, ANGEL2, ANGPTL8, ANKFY1, ANKK1, ANKRD10, ANKRD11, ANKRD13D, ANKRD23, ANKRD52, ANKRD9, ANKS1A, ANKS1B, ANKS3, ANKS6, ANTKMT, AOPEP, AP1B1, AP1G2, AP2A1, AP3D1, AP3S2, AP4M1, AP5B1, AP5S1, AP5Z1, APBA1, APEH, APEX2, APH1A, APOBEC3F, APOE, APRT, ARFGAP2, ARGLU1, ARHGAP35, ARHGAP8, ARHGDIA, ARHGEF1, ARHGEF16, ARHGEF4, ARHGEF7, ARID3A, ARID5B, ARIH2, ARL4C, ARL6IP6, ARMC5, ARMC7, ARPC4, ARRB1, ARRDC2, ARRDC3, ARVCF, ASB1, ASB16, ASB6, ASPRV1, ASPSCR1, ASXL1, ATAD3B, ATF4, ATF5, ATG101, ATG16L2, ATG4B, ATOH8, ATP11A, ATP11C, ATP13A1, ATP2B1, ATP8B2, ATP9A, AUTS2, AVEN, B3GALT6, B3GNT9, B4GALNT4, B4GAT1, BACC1, BAIAP2L1, BAX, BBOF1, BCL2L2, BCL7A, BICRA, BIN3, BIVM, BLOC1S3, BLTP2, BMP2, BMP8A, BOC, BOK, BOP1, BORCS6, BORCS8, BRD3, BRD4, BRD9, BRF1, BRME1, BRWD1, BSN, BST2, BTAF1, BTBD2, BUD23, C15orf61, C19orf25, C1orf226, C1orf54, C20orf144, C2CD4C, C3, C6orf132, C8orf34, CABLES2, CACTIN, CADM4, CALM3, CAMK2B, CAMSAP2, CAMSAP3, CAPN1, CAPN15, CAPS, CAPZB, CARD11, CARD8, CARM1, CASTOR2, CASZ1, CATSPERH, CBLN3, CBX3, CBX4, CBX6, CBX7, CC2D1B, CCAR2, CCDC102A, CCDC12, CCDC127, CCDC134, CCDC167, CCDC183, CCDC22, CCDC40, CCDC50, CCDC57, CCDC61, CCDC71, CCDC85B, CCDC86, CCDC88C, CCDC9, CD2BP2, CD37, CD72, CD74, CD82, CDC25B, CDC37, CDC42BPA, CDC42BPB, CDC42BPG, CDC42EP1, CDC42EP3, CDK10, CDR2L, CELSR1, CENPB, CENPX, CEP164, CEP72, CERS4, CFAP119, CFAP157, CFAP410, CFLAR, CGN, CHD3, CHEK2, CHERP, CHIC2, CHKB, CHMP4B, CHMP6, CHPF2, CHRM1, CHST10, CHST2, CHTF18, CIAO3, CIC, CIMAP1B, CINP, CLASRP, CLBA1, CLCN7, CLDN7, CLK1, CLK3, CLN6, CLPTM1, CLTCL1, CLUH, CMIP, CMTR1, CNDP2, CNNM1, CNNM4, CNP, CNPPD1, COG8, COL18A1, COL6A1, COL7A1, COLGALT1, COMMD5, COMT, CORO1B, CPLANE2, CPSF4, CPT2, CPTP, CRACR2B, CRELD2, CROCC, CRTC1, CSAD, CSDC2, CSK, CSNK1D, CSNK1E, CSNK1G2, CSTB, CTBP2, CTDNEP1, CTDSP1, CTNNBIP1, CTNS, CTPS2, CTRL, CTSB, CTSF, CTTN, CTU1, CUL4A, CUL9, CUX1, CUX2, CXXC5, CYB561A3, CYB561D2, CYB5R3, CYGB, CYP51A1, CYS1, CYSRT1, CYTH1, D2HGDH, DAP, DAPK3, DAZAP1, DBP, DCAF10, DCAF12L2, DCAF7, DCLK2, DDA1, DDB1, DDX28, DEF6, DEGS2, DENND2A, DENND3, DENND6B, DEXI, DGAT1, DGKD, DGKQ, DGKZ, DHX30, DHX34, DHX8, DIDO1, DIP2A, DIPK1B, DIPK2A, DIRAS1, DIS3L2, DLGAP4, DLL4, DLST, DMPK, DMXL1, DNAAF1, DNAAF5, DNAAF9, DNAJB1, DNAJC14, DNAJC30, DNAL4, DNASE1, DNASE1L2, DNM1, DNMT3A, DOCK6, DOLK, DOP1B, DOT1L, DPAGT1, DPCD, DPYSL3, DRC3, DSE, DST, DUSP7, DVL2, DYNC2I2, DYRK1A, E2F1, ECE1, ECE2, ECHDC2, ECHS1, EDC3, EDEM1, EEF2, EEFSEC, EFCC1, EFNB1, EHMT1, EIF1, EIF2AK3, EIF3I, EIF5AL1, ELP1, ELP5, EMC10, EME2, EMILIN3, EML2, ENDOG, ENGASE, ENOSF1, ENTPD2, ENTPD6, EP300, EPAS1, EPCAM, EPHA10, EPHX2, EPN1, EPN2, EPS8L2, ERBB2, ERCC2, ERG28, ERN1, ERVH48-1, ESYT1, EVA1B, EVA1C, EVI5L, EVL, EXD3, EXOC3, EXOC7, EXTL3, FAAH, FAAP20, FADD, FADS1, FAM117A, FAM120C, FAM171A2, FAM229A, FAM43A, FAM50A, FAM81A, FANCA, FAT1, FBRS, FBRSL1, FBXL14, FBXL17, FBXL19, FBXL6, FBXL7, FBXO10, FBXO42, FBXO46, FBXW7, FCGBP, FCGRT, FEM1A, FEV, FGD1, FHIP2B, FIZ1, FKBP1C, FKBP2, FLCN, FLRT1, FLT4, FLVCR2, FN3K, FNDC10, FOS, FOXK1, FOXK2, FOXP1, FOXQ1, FOXS1, FRAS1, FRAT2, FRMD4B, FSTL3, FTSJ3, FZD1, FZD8, FZR1, GAA, GALNS, GALNT17, GAMT, GARRE1, GAS2, GATA2, GATA5, GBE1, GBF1, GCC1, GCN1, GDF15, GDPGP1, GEMIN4, GEMIN5, GGT7, GHR, GID4, GIGYF1, GIPC3, GJD3, GLB1L2, GLB1L3, GLG1, GLI4, GLRX5, GMPPB, GMPR, GNA11, GNAI2, GNB1L, GNG7, GNPTG, GOSR2, GPAT4, GPATCH4, GPC1, GPHN, GPKOW, GPR137, GPR27, GPR37, GPS1, GPS2, GPSM1, GRAMD1A, GRB10, GRHL2, GRID2IP, GRK2, GRWD1, GSAP, GSE1, GSN, GTF3C1, GTF3C2, GTPBP1, H1-0, H1-10, H3-3B, HAGH, HAGHL, HARBI1, HARS1, HAS3, HCFC1, HDAC4, HDAC5, HDAC9, HDLBP, HEG1, HELZ2, HES1, HEXD, HGS, HIGD2A, HMCES, HMCN2, HNRNPA0, HNRNPUL1, HOXB13, HPCA, HPCAL1, HPDL, HPS6, HS1BP3, HS6ST1, HSD11B2, HSD17B1, HSF1, HTRA2, HTRA3, HTT, IDUA, IER5L, IFT122, IFT80, IGF1R, IGF2R, IK, IL18BP, IL2RB, ILF3, INAFM1, ING5, INO80E, INPP5E, INPP5K, INSR, INSYN1, INSYN2B, INTS1, INTS10, INTS5, IP6K2, IPO13, IPPK, IQCN, IQGAP2, IQSEC1, IQSEC2, IRF2BP1, IRF2BPL, IRGQ, IRS1, ISG20L2, ISY1, ITFG1, ITGB2, ITGB5, ITGB8, ITPA, IVD, JAG1, JPT2, JUN, JUP, KANK2, KARS1, KAT2A, KATNB1, KCND1, KCNJ11, KCNK5, KCTD11, KCTD5, KDM2A, KDM2B, KDM3B, KDM4B, KHNYN, KHSRP, KIAA0319L, KIF13B, KIF1C, KIF5C, KIFC2, KLC1, KLC2, KLC4, KLF15, KLF2, KLHDC4, KLHDC7B, KLHL22, KLHL24, KLHL25, KLHL26, KLHL29, KLHL36, KLK2, KLK3, KMT2B, KMT2D, KMT5B, KMT5C, KNDC1, L3MBTL1, LAMA5, LAMC3, LAMTOR4, LARP1, LATS2, LBHD1, LCAT, LDLRAD4, LDLRAP1, LETM1, LHPP, LIMD2, LIME1, LINGO3, LMAN2, LMF1, LMNB2, LMTK2, LOC102724428, LONRF1, LRFN1, LRFN3, LRMDA, LRP3, LRP5, LRPAP1, LRRC3, LRRC45, LRRC47, LRRC75A, LSM7, LTBP4, LYL1, MACIR, MAEA, MAFG, MAGEE1, MAGI3, MAMDC4, MAML1, MAN2B2, MAP2K2, MAP2K7, MAP3K10, MAP3K2, MAP9, MAPK12, MAPK13, MAPK8IP3, MAPK9, MARCHF9, MARCKSL1, MAST3, MATCAP1, MAU2, MAVS, MBD3, MBNL1, MBOAT1, MC1R, MCF2L, MCM3AP, MCRIP2, MEA1, MED15, MED9, MEF2D, MEGF6, MEIS1, MELTF, METRN, METTL22, MEX3C, MFSD11, MFSD12, MGAT1, MGAT2, MGMT, MGRN1, MIB2, MICAL3, MICALL1, MICALL2, MID2, MLLT1, MLLT11, MMAB, MMP15, MMP2, MMP24, MMP24OS, MMP25, MN1, MNMIP1, MNT, MOB3A, MORC2, MORN1, MPC2, MPRIP, MPV17, MRGBP, MRNIP, MRPL14, MRPL20, MRPL37, MRPL41, MRPS30, MRTO4, MSI2, MSL1, MSMP, MTA1, MTA2, MTCL1, MTCL2, MTG1, MTG2, MTHFR, MTOR, MTRFR, MTSS2, MUC3A, MUL1, MX2, MXD4, MXRA7, MYH9, MYL5, MYLIP, MYO15B, N4BP1, N4BP3, NACC1, NADSYN1, NAGLU, NALF2, NATD1, NBEA, NBEAL2, NCOA2, NCOA4, NCOA5, NCOR2, NDEL1, NDRG1, NDST1, NDUFA11, NDUFAF3, NDUFAF8, NDUFS6, NECTIN1, NECTIN2, NELFA, NEURL2, NF2, NFAM1, NFIC, NFIX, NGRN, NHERF2, NHS, NINL, NIP7, NIPSNAP1, NISCH, NLGN2, NME4, NOA1, NOB1, NOL12, NOSIP, NOTCH1, NOTCH3, NOXA1, NPB, NPIPA9, NPLOC4, NPRL3, NR4A1, NRARP, NRROS, NSD2, NTHL1, NTMT1, NTN3, NUDC, NUDCD3, NUDT14, NUDT22, NUMA1, NUP188, NUP205, NUP210, NUP62, NXF1, NXT1, OAS3, OAZ1, OBSL1, ODAD3, OGFOD3, OMP, OPLAH, ORAI3, OSBPL5, OTUD7B, PACS1, PACS2, PACSIN3, PAFAH1B1, PALLD, PALM, PANK2, PAQR3, PARD6G, PARP1, PARP10, PARP6, PARVG, PBX1, PC, PCBP1, PCDH12, PCID2, PCIF1, PCNT, PCNX3, PDAP1, PDCD11, PDE4B, PDE5A, PDE8B, PDF, PDGFB, PDGFRB, PDIA4, PDIA5, PDLIM7, PEF1, PER1, PEX10, PEX6, PGAM2, PGAP6, PGD, PGLS, PGM1, PGP, PGPEP1, PHAF1, PHF12, PHF2, PHLPP1, PHPT1, PI4KA, PIAS4, PICK1, PIDD1, PIEZO1, PIGG, PIGQ, PIM3, PINK1, PIP5K1C, PISD, PITHD1, PITX1, PKD1, PKMYT1, PKP3, PLCH2, PLEC, PLEKHF1, PLEKHH3, PLEKHJ1, PLEKHN1, PLOD1, PLTP, PLXNA1, PLXNA3, PLXNB2, PLXNB3, PLXND1, PMEL, PMEPA1, PMFBP1, PMVK, PNKP, PNMA8B, PNPLA2, PNPLA7, POFUT2, POLD4, POLDIP2, POLR3H, POLRMT, POM121, POM121C, POP4, POU2F2, POU5F2, PPAN, PPCDC, PPIB, PPM1L, PPP1R14B, PPP1R16A, PPP1R3E, PPP1R3F, PPP1R9B, PPP2R5C, PPP6R1, PRCC, PRDX5, PREX1, PRICKLE2, PRKACA, PRKCE, PRKCH, PRKCZ, PRKD1, PRKRIP1, PRMT2, PRMT7, PROB1, PROCR, PROM2, PRPF19, PRPF6, PRR12, PRR14, PRR36, PRSS8, PSD4, PSEN2, PSKH1, PSMB2, PSMD3, PTCD1, PTCH1, PTGDS, PTMA, PTOV1, PTPN18, PTPRF, PTTG1IP, PURA, PWWP2B, PWWP3A, PXDN, PXN, PYGB, PYGO2, QRICH2, QTRT1, RAB11B, RAB11FIP4, RAB11FIP5, RAB35, RAB40B, RAB40C, RABGEF1, RABL6, RAC2, RACK1, RAD23B, RAD9A, RAI1, RALGAPA2, RBL2, RBM12B, RBM14, RBM15B, RBM7, RBPMS, RC3H1, RCC1L, RCC2, RCOR3, RECQL5, REEP6, RERE, RETREG2, REXO1, RFFL, RFX1, RGL4, RGS11, RGS12, RHBDF1, RHOD, RHOF, RHOT2, RHPN1, RIC8A, RIOX1, RIPOR1, RNF10, RNF103, RNF123, RNF130, RNF150, RNF168, RNF187, RNF207, RNF213, RNF215, RNF216, ROCK1, ROM1, RPL10, RPL18A, RPL30, RPL36, RPS19, RPS6KA2, RRP36, RRP9, RTL6, RTN4RL2, RUFY1, RUSC1, RUVBL1, RXRA, SAFB2, SALL2, SAMD10, SAMD4B, SANBR, SAR1B, SARM1, SART1, SASH3, SAT1, SATB2, SBF1, SBF2, SBK1, SCAF1, SCAP, SCMH1, SCX, SDF2L1, SDHAF1, SEC22C, SEMA4C, SEMA6B, SEPHS2, SEPTIN2, SEPTIN9, SET, SETD2, SF3A1, SF3A2, SF3B5, SFI1, SFN, SGMS1, SGSH, SGTA, SH2B3, SH3BP1, SH3BP5L, SH3D19, SH3GLB2, SH3RF3, SH3TC1, SH3YL1, SHANK2, SHARPIN, SHC2, SHROOM2, SIAH1, SIDT2, SIPA1L3, SIRAL1, SIVA1, SIX5, SLAIN2, SLC11A2, SLC12A9, SLC17A9, SLC19A1, SLC1A4, SLC1A5, SLC25A10, SLC25A21, SLC25A23, SLC25A36, SLC25A38, SLC25A42, SLC26A1, SLC26A6, SLC27A4, SLC27A5, SLC35E2B, SLC38A10, SLC39A10, SLC39A3, SLC45A4, SLC52A2, SLC5A1, SLC5A2, SLC5A6, SLC66A2, SLC6A8, SLC7A1, SLC9A3, SLC9A5, SLC9A8, SLIT2, SLMAP, SLX4, SMIM10L2A, SMO, SMPD2, SMPD3, SMPD4, SMYD5, SNAPC4, SNED1, SNRNP200, SNRNP70, SNTA1, SNX8, SOBP, SOD3, SOWAHB, SOX12, SPATA21, SPATA2L, SPG7, SPINDOC, SPIRE2, SPPL2B, SPPL3, SPRN, SPRY1, SPRY4, SPTAN1, SPTBN5, SQSTM1, SRCAP, SREBF1, SRGAP2, SRRM2, SSBP3, SSR4, ST14, ST3GAL1, STAB1, STARD7, STAT2, STAT6, STK10, STK11, STK25, STRN4, STX11, STX4, SUFU, SUGP1, SUGP2, SULT1A1, SUPT5H, SURF6, SWSAP1, SYNDIG1, SYNGR1, SYTL1, TAB1, TACC3, TADA1, TAF1C, TAF4, TAFA2, TAFA5, TANC1, TANGO2, TAOK1, TBC1D10B, TBC1D10C, TBC1D16, TBC1D17, TBC1D25, TBC1D31, TBC1D9B, TBCD, TBKBP1, TBX1, TBX2, TCEA2, TCTA, TEAD2, TEAD3, TEKTIP1, TELO2, TEX261, TFAP2A, TFRC, TGFB1, TGS1, THAP11, THAP4, THBS4, THOP1, THRA, TICAM1, TIMM13, TIMM29, TIMM44, TIMP2, TIMP4, TIPARP, TKFC, TLE1, TLE3, TLN1, TMC6, TMCO1, TMCO4, TMED1, TMED9, TMEFF2, TMEM120B, TMEM121B, TMEM134, TMEM138, TMEM140, TMEM186, TMEM187, TMEM190, TMEM198, TMEM201, TMEM204, TMEM217, TMEM223, TMEM61, TMEM63A, TMEM79, TMEM8B, TMPRSS9, TNK2, TNPO2, TNRC18, TNS1, TNS3, TOB2, TOM1, TOM1L2, TOP2B, TOP3A, TOP3B, TOR3A, TOR4A, TP53I13, TPCN2, TPGS1, TPPP, TRABD, TRADD, TRAF2, TRAF7, TRAK1, TRAP1, TRAPPC2L, TRIB3, TRIM2, TRIM25, TRIM62, TRIOBP, TRIP13, TRMT44, TRMT61A, TRMU, TRPM4, TRPV1, TRPV2, TSC2, TSC22D1, TSC22D3, TSHZ3, TSKU, TSNARE1, TSNAXIP1, TSPAN14, TSPAN15, TSPAN31, TSPAN4, TSPOAP1, TSR2, TSR3, TTBK2, TTC12, TTC38, TTC6, TTL, TTLL12, TUBB6, TUBGCP2, TUSC1, TUT7, TWNK, TYK2, U2AF2, UAP1L1, UBA5, UBA7, UBE2E3, UBE2I, UBE2J2, UBE2M, UBE4B, UBL4A, UBN1, UBTF, UBXN6, UCHL5, UCK2, UCKL1, UCN, UNC119B, UNC93B1, UNK, UNKL, UPF1, UPK2, UQCC2, UQCC5, UQCR11, URB1, URB2, USF2, USP18, USP22, USP42, USP45, USP47, UTP18, UTS2B, UVSSA, VAC14, VAMP2, VAPA, VAV2, VGLL4, VIPR2, VPS18, VPS25, VPS26B, VPS26C, VPS37B, VPS37C, VPS4A, VPS53, VRK2, VRK3, VSIG10L, VWA2, WASHC1, WBP1L, WDR24, WDR27, WDR33, WDR5, WDR55, WDR86, WDR90, WHAMM, WHRN, WIPI2, WNK2, WNT9A, WRAP73, WWC1, XKR8, XRCC3, YARS1, YIPF2, YJU2, YTHDF1, YWHAZ, ZACN, ZBTB16, ZBTB25, ZBTB3, ZBTB39, ZBTB4, ZBTB47, ZC3H12A, ZC3H18, ZC3H3, ZC3H4, ZC3H7B, ZCCHC3, ZCCHC8, ZDHHC1, ZDHHC18, ZDHHC3, ZER1, ZFHX3, ZFP41, ZFPM1, ZFTRAF1, ZFX, ZFYVE21, ZFYVE28, ZHX2, ZMAT5, ZMYND19, ZNF132, ZNF135, ZNF212, ZNF273, ZNF276, ZNF282, ZNF316, ZNF319, ZNF324B, ZNF335, ZNF366, ZNF395, ZNF408, ZNF416, ZNF500, ZNF503, ZNF514, ZNF517, ZNF526, ZNF562, ZNF579, ZNF596, ZNF622, ZNF672, ZNF696, ZNF70, ZNF701, ZNF703, ZNF71, ZNF740, ZNF761, ZNF768, ZNF775, ZNF777, ZNF783, ZNF787, ZNF830, ZNF862, ZNF865, ZNF875, ZSCAN18, ZSCAN22, ZSWIM5, ZSWIM9, ZXDC, ZZEF1

Column: DataSheet_1.xlsx-supplementary_table_3-Unnamed_1
Caption: two included piRNAs. Module brown consisted of hsa_piR_000627, hsa_piR_005553, and 2,721 other genes ( **Supplementary Table 1**)  Click here for additional data file
Genes (1522): AADAT, AARS2, ABCA1, ABCA2, ABCB8, ABCB9, ABCC11, ABCD1, ABCF2, ABHD12, ABHD14A, ABHD16B, ABHD17B, ABHD8, ABL1, ABTB1, ACAP3, ACER2, ACKR3, ACLY, ACOX3, ACSF3, ACTB, ACTL10, ACTMAP, ACTN1, ACTR1B, ADAM15, ADAMTS1, ADAMTS7, ADAR, ADAT3, ADCY1, ADCY2, ADCY3, ADD1, ADGRA2, ADGRG1, ADGRL1, ADNP, ADNP2, ADPRS, ADRB2, AGAP1, AGAP3, AGAP9, AGPAT3, AHCTF1, AK2, AKAP8L, AKT1, AKT1S1, AKT2, ALG12, ALKBH5, ALKBH7, ALOX12, AMDHD2, AMFR, AMN, ANAPC11, ANAPC2, ANGEL1, ANGEL2, ANGPTL8, ANKFY1, ANKK1, ANKRD10, ANKRD11, ANKRD13D, ANKRD23, ANKRD52, ANKRD9, ANKS1A, ANKS1B, ANKS3, ANKS6, ANTKMT, AOPEP, AP1B1, AP1G2, AP2A1, AP3D1, AP3S2, AP4M1, AP5B1, AP5S1, AP5Z1, APBA1, APEH, APEX2, APH1A, APOBEC3F, APOE, APRT, ARFGAP2, ARGLU1, ARHGAP35, ARHGAP8, ARHGDIA, ARHGEF1, ARHGEF16, ARHGEF4, ARHGEF7, ARID3A, ARID5B, ARIH2, ARL4C, ARL6IP6, ARMC5, ARMC7, ARPC4, ARRB1, ARRDC2, ARRDC3, ARVCF, ASB1, ASB16, ASB6, ASPRV1, ASPSCR1, ASXL1, ATAD3B, ATF4, ATF5, ATG101, ATG16L2, ATG4B, ATOH8, ATP11A, ATP11C, ATP13A1, ATP2B1, ATP8B2, ATP9A, AUTS2, AVEN, B3GALT6, B3GNT9, B4GALNT4, B4GAT1, BACC1, BAIAP2L1, BAX, BBOF1, BCL2L2, BCL7A, BICRA, BIN3, BIVM, BLOC1S3, BLTP2, BMP2, BMP8A, BOC, BOK, BOP1, BORCS6, BORCS8, BRD3, BRD4, BRD9, BRF1, BRME1, BRWD1, BSN, BST2, BTAF1, BTBD2, BUD23, C15orf61, C19orf25, C1orf226, C1orf54, C20orf144, C2CD4C, C3, C6orf132, C8orf34, CABLES2, CACTIN, CADM4, CALM3, CAMK2B, CAMSAP2, CAMSAP3, CAPN1, CAPN15, CAPS, CAPZB, CARD11, CARD8, CARM1, CASTOR2, CASZ1, CATSPERH, CBLN3, CBX3, CBX4, CBX6, CBX7, CC2D1B, CCAR2, CCDC102A, CCDC12, CCDC127, CCDC134, CCDC167, CCDC183, CCDC22, CCDC40, CCDC50, CCDC57, CCDC61, CCDC71, CCDC85B, CCDC86, CCDC88C, CCDC9, CD2BP2, CD37, CD72, CD74, CD82, CDC25B, CDC37, CDC42BPA, CDC42BPB, CDC42BPG, CDC42EP1, CDC42EP3, CDK10, CDR2L, CELSR1, CENPB, CENPX, CEP164, CEP72, CERS4, CFAP119, CFAP157, CFAP410, CFLAR, CGN, CHD3, CHEK2, CHERP, CHIC2, CHKB, CHMP4B, CHMP6, CHPF2, CHRM1, CHST10, CHST2, CHTF18, CIAO3, CIC, CIMAP1B, CINP, CLASRP, CLBA1, CLCN7, CLDN7, CLK1, CLK3, CLN6, CLPTM1, CLTCL1, CLUH, CMIP, CMTR1, CNDP2, CNNM1, CNNM4, CNP, CNPPD1, COG8, COL18A1, COL6A1, COL7A1, COLGALT1, COMMD5, COMT, CORO1B, CPLANE2, CPSF4, CPT2, CPTP, CRACR2B, CRELD2, CROCC, CRTC1, CSAD, CSDC2, CSK, CSNK1D, CSNK1E, CSNK1G2, CSTB, CTBP2, CTDNEP1, CTDSP1, CTNNBIP1, CTNS, CTPS2, CTRL, CTSB, CTSF, CTTN, CTU1, CUL4A, CUL9, CUX1, CUX2, CXXC5, CYB561A3, CYB561D2, CYB5R3, CYGB, CYP51A1, CYS1, CYSRT1, CYTH1, D2HGDH, DAP, DAPK3, DAZAP1, DBP, DCAF10, DCAF12L2, DCAF7, DCLK2, DDA1, DDB1, DDX28, DEF6, DEGS2, DENND2A, DENND3, DENND6B, DEXI, DGAT1, DGKD, DGKQ, DGKZ, DHX30, DHX34, DHX8, DIDO1, DIP2A, DIPK1B, DIPK2A, DIRAS1, DIS3L2, DLGAP4, DLL4, DLST, DMPK, DMXL1, DNAAF1, DNAAF5, DNAAF9, DNAJB1, DNAJC14, DNAJC30, DNAL4, DNASE1, DNASE1L2, DNM1, DNMT3A, DOCK6, DOLK, DOP1B, DOT1L, DPAGT1, DPCD, DPYSL3, DRC3, DSE, DST, DUSP7, DVL2, DYNC2I2, DYRK1A, E2F1, ECE1, ECE2, ECHDC2, ECHS1, EDC3, EDEM1, EEF2, EEFSEC, EFCC1, EFNB1, EHMT1, EIF1, EIF2AK3, EIF3I, EIF5AL1, ELP1, ELP5, EMC10, EME2, EMILIN3, EML2, ENDOG, ENGASE, ENOSF1, ENTPD2, ENTPD6, EP300, EPAS1, EPCAM, EPHA10, EPHX2, EPN1, EPN2, EPS8L2, ERBB2, ERCC2, ERG28, ERN1, ERVH48-1, ESYT1, EVA1B, EVA1C, EVI5L, EVL, EXD3, EXOC3, EXOC7, EXTL3, FAAH, FAAP20, FADD, FADS1, FAM117A, FAM120C, FAM171A2, FAM229A, FAM43A, FAM50A, FAM81A, FANCA, FAT1, FBRS, FBRSL1, FBXL14, FBXL17, FBXL19, FBXL6, FBXL7, FBXO10, FBXO42, FBXO46, FBXW7, FCGBP, FCGRT, FEM1A, FEV, FGD1, FHIP2B, FIZ1, FKBP1C, FKBP2, FLCN, FLRT1, FLT4, FLVCR2, FN3K, FNDC10, FOS, FOXK1, FOXK2, FOXP1, FOXQ1, FOXS1, FRAS1, FRAT2, FRMD4B, FSTL3, FTSJ3, FZD1, FZD8, FZR1, GAA, GALNS, GALNT17, GAMT, GARRE1, GAS2, GATA2, GATA5, GBE1, GBF1, GCC1, GCN1, GDF15, GDPGP1, GEMIN4, GEMIN5, GGT7, GHR, GID4, GIGYF1, GIPC3, GJD3, GLB1L2, GLB1L3, GLG1, GLI4, GLRX5, GMPPB, GMPR, GNA11, GNAI2, GNB1L, GNG7, GNPTG, GOSR2, GPAT4, GPATCH4, GPC1, GPHN, GPKOW, GPR137, GPR27, GPR37, GPS1, GPS2, GPSM1, GRAMD1A, GRB10, GRHL2, GRID2IP, GRK2, GRWD1, GSAP, GSE1, GSN, GTF3C1, GTF3C2, GTPBP1, H1-0, H1-10, H3-3B, HAGH, HAGHL, HARBI1, HARS1, HAS3, HCFC1, HDAC4, HDAC5, HDAC9, HDLBP, HEG1, HELZ2, HES1, HEXD, HGS, HIGD2A, HMCES, HMCN2, HNRNPA0, HNRNPUL1, HOMEZ, HOXB13, HPCA, HPCAL1, HPDL, HPS6, HS1BP3, HS6ST1, HSD11B2, HSD17B1, HSF1, HTRA2, HTRA3, HTT, IDUA, IER5L, IFT122, IFT80, IGF1R, IGF2R, IK, IL18BP, IL2RB, ILF3, INAFM1, ING5, INO80E, INPP5E, INPP5K, INSR, INSYN1, INSYN2B, INTS1, INTS10, INTS5, IP6K2, IPO13, IPPK, IQCN, IQGAP2, IQSEC1, IQSEC2, IRF2BP1, IRF2BPL, IRGQ, IRS1, ISG20L2, ISY1, ITFG1, ITGB2, ITGB5, ITGB8, ITPA, IVD, JAG1, JPT2, JUN, JUP, KANK2, KARS1, KAT2A, KATNB1, KCND1, KCNJ11, KCNK5, KCTD11, KCTD5, KDM2A, KDM2B, KDM3B, KDM4B, KHNYN, KHSRP, KIAA0319L, KIF13B, KIF1C, KIF5C, KIFC2, KLC1, KLC2, KLC4, KLF15, KLF2, KLHDC4, KLHDC7B, KLHL22, KLHL24, KLHL25, KLHL26, KLHL29, KLHL36, KLK2, KLK3, KMT2B, KMT2D, KMT5B, KMT5C, KNDC1, L3MBTL1, LAMA5, LAMC3, LAMTOR4, LARP1, LATS2, LBHD1, LCAT, LDLRAD4, LDLRAP1, LETM1, LHPP, LIMD2, LIME1, LINGO3, LMAN2, LMF1, LMNB2, LMTK2, LONRF1, LRFN1, LRFN3, LRMDA, LRP3, LRP5, LRPAP1, LRRC3, LRRC45, LRRC47, LRRC75A, LSM7, LTBP4, LYL1, MACIR, MAEA, MAFG, MAGEE1, MAGI3, MAMDC4, MAML1, MAN2B2, MAP2K2, MAP2K7, MAP3K10, MAP3K2, MAP9, MAPK12, MAPK13, MAPK8IP3, MAPK9, MARCKSL1, MAST3, MATCAP1, MAU2, MAVS, MBD3, MBNL1, MBOAT1, MC1R, MCF2L, MCM3AP, MCRIP2, MEA1, MED15, MED9, MEF2D, MEGF6, MEIS1, MELTF, METRN, METTL22, MEX3C, MFSD11, MFSD12, MGAT1, MGAT2, MGMT, MGRN1, MIB2, MICAL3, MICALL1, MICALL2, MID2, MLLT1, MLLT11, MMAB, MMP15, MMP2, MMP24, MMP24OS, MMP25, MN1, MNMIP1, MNT, MOB3A, MORC2, MORN1, MPC2, MPRIP, MPV17, MRGBP, MRNIP, MRPL14, MRPL20, MRPL37, MRPL41, MRPS30, MRTO4, MSI2, MSL1, MSMP, MTA1, MTA2, MTCL1, MTCL2, MTG1, MTG2, MTHFR, MTOR, MTRFR, MTSS2, MUC3A, MUL1, MX2, MXD4, MXRA7, MYH9, MYL5, MYLIP, MYO15B, N4BP1, N4BP3, NACC1, NADSYN1, NAGLU, NALF2, NATD1, NBEA, NBEAL2, NCOA2, NCOA4, NCOA5, NCOR2, NDEL1, NDRG1, NDST1, NDUFA11, NDUFAF3, NDUFAF8, NDUFS6, NECTIN1, NECTIN2, NELFA, NEURL2, NF2, NFAM1, NFIC, NFIX, NGRN, NHERF2, NHS, NINL, NIP7, NIPSNAP1, NISCH, NLGN2, NME4, NOA1, NOB1, NOL12, NOSIP, NOTCH1, NOTCH3, NOXA1, NPB, NPEPL1, NPIPA9, NPLOC4, NPRL3, NR4A1, NRARP, NRROS, NSD2, NTHL1, NTMT1, NTN3, NUDC, NUDCD3, NUDT14, NUDT22, NUMA1, NUP188, NUP205, NUP210, NUP62, NXF1, NXT1, OAS3, OAZ1, OBSL1, ODAD3, OGFOD3, OMP, OPLAH, ORAI3, OSBPL5, OTUD7B, PACS1, PACS2, PACSIN3, PAFAH1B1, PALLD, PALM, PANK2, PANO1, PAQR3, PARD6G, PARP1, PARP10, PARP6, PARVG, PBX1, PC, PCBP1, PCDH12, PCID2, PCIF1, PCNT, PCNX3, PDAP1, PDCD11, PDE4B, PDE5A, PDE8B, PDF, PDGFB, PDGFRB, PDIA4, PDIA5, PDLIM7, PEF1, PER1, PEX10, PEX6, PGAM2, PGAP6, PGD, PGLS, PGM1, PGP, PGPEP1, PHAF1, PHF12, PHF2, PHLPP1, PHPT1, PI4KA, PIAS4, PICK1, PIDD1, PIEZO1, PIGG, PIGQ, PIM3, PINK1, PIP5K1C, PISD, PITHD1, PITX1, PKD1, PKMYT1, PKP3, PLCH2, PLEC, PLEKHF1, PLEKHH3, PLEKHJ1, PLEKHN1, PLOD1, PLTP, PLXNA1, PLXNA3, PLXNB2, PLXNB3, PLXND1, PMEL, PMEPA1, PMFBP1, PMVK, PNKP, PNMA8B, PNPLA2, PNPLA7, POFUT2, POLD4, POLDIP2, POLR3H, POLRMT, POM121, POM121C, POP4, POU2F2, POU5F2, PPAN, PPCDC, PPIB, PPM1L, PPP1R14B, PPP1R16A, PPP1R3E, PPP1R3F, PPP1R9B, PPP2R5C, PPP6R1, PRCC, PRDX5, PREX1, PRICKLE2, PRKACA, PRKCE, PRKCH, PRKCZ, PRKD1, PRKRIP1, PRMT2, PRMT7, PROB1, PROCR, PROM2, PRPF19, PRPF6, PRR12, PRR14, PRR36, PRRC2B, PRSS8, PSD4, PSEN2, PSKH1, PSMB2, PSMD3, PTCD1, PTCH1, PTGDS, PTMA, PTOV1, PTPN18, PTPRF, PTTG1IP, PURA, PWWP2B, PXDN, PXN, PYGB, PYGO2, QRICH2, QTRT1, RAB11B, RAB11FIP4, RAB11FIP5, RAB35, RAB40B, RAB40C, RABGEF1, RABL6, RAC2, RACK1, RAD23B, RAD9A, RAI1, RALGAPA2, RBL2, RBM12B, RBM14, RBM15B, RBM7, RBPMS, RC3H1, RCC1L, RCC2, RCOR3, RECQL5, REEP6, RERE, RETREG2, REXO1, RFFL, RFX1, RGL4, RGS11, RGS12, RHBDF1, RHOD, RHOF, RHOT2, RHPN1, RIC8A, RIOX1, RIPOR1, RNF10, RNF103, RNF123, RNF130, RNF150, RNF168, RNF187, RNF207, RNF213, RNF215, RNF216, ROCK1, ROM1, RPL10, RPL18A, RPL30, RPL36, RPS19, RPS6KA2, RRP36, RRP9, RTL6, RTN4RL2, RUFY1, RUSC1, RUVBL1, RXRA, SAFB2, SALL2, SAMD10, SAMD4B, SANBR, SAR1B, SARM1, SART1, SASH3, SAT1, SATB2, SBF1, SBF2, SBK1, SCAF1, SCAP, SCMH1, SCX, SDF2L1, SDHAF1, SEC22C, SEMA4C, SEMA6B, SEPHS2, SET, SETD2, SF3A1, SF3A2, SF3B5, SFI1, SFN, SGMS1, SGSH, SGTA, SH2B3, SH3BP1, SH3BP5L, SH3D19, SH3GLB2, SH3RF3, SH3TC1, SH3YL1, SHANK2, SHARPIN, SHC2, SHROOM2, SIAH1, SIDT2, SIPA1L3, SIRAL1, SIVA1, SIX5, SLAIN2, SLC11A2, SLC12A9, SLC17A9, SLC19A1, SLC1A4, SLC1A5, SLC25A10, SLC25A21, SLC25A23, SLC25A36, SLC25A38, SLC25A42, SLC26A1, SLC26A6, SLC27A4, SLC27A5, SLC35E2B, SLC38A10, SLC39A10, SLC39A3, SLC45A4, SLC52A2, SLC5A1, SLC5A2, SLC5A6, SLC66A2, SLC6A8, SLC7A1, SLC9A3, SLC9A5, SLC9A8, SLIT2, SLMAP, SLX4, SMIM10L2A, SMO, SMPD2, SMPD3, SMPD4, SMYD5, SNAPC4, SNED1, SNRNP200, SNRNP70, SNTA1, SNX8, SOBP, SOD3, SOWAHB, SOX12, SPATA21, SPATA2L, SPG7, SPINDOC, SPIRE2, SPPL2B, SPPL3, SPRN, SPRY1, SPRY4, SPTAN1, SPTBN5, SQSTM1, SRCAP, SREBF1, SRGAP2, SRRM2, SSBP3, SSR4, ST14, ST3GAL1, STAB1, STARD7, STAT2, STAT6, STK10, STK11, STK25, STRN4, STX11, STX4, SUFU, SUGP1, SUGP2, SULT1A1, SUPT5H, SURF6, SWSAP1, SYNDIG1, SYNGR1, SYTL1, TAB1, TACC3, TADA1, TAF1C, TAF4, TAFA2, TAFA5, TANC1, TANGO2, TAOK1, TBC1D10B, TBC1D10C, TBC1D16, TBC1D17, TBC1D25, TBC1D31, TBC1D9B, TBCD, TBKBP1, TBX1, TBX2, TCEA2, TCTA, TEAD2, TEAD3, TEKTIP1, TELO2, TEX261, TFAP2A, TFRC, TGFB1, TGS1, THAP11, THAP4, THBS4, THOP1, THRA, TICAM1, TIMM13, TIMM29, TIMM44, TIMP2, TIMP4, TIPARP, TKFC, TLE1, TLE3, TLN1, TMC6, TMCO1, TMCO4, TMED1, TMED9, TMEFF2, TMEM120B, TMEM121B, TMEM134, TMEM138, TMEM140, TMEM186, TMEM187, TMEM190, TMEM198, TMEM201, TMEM204, TMEM217, TMEM223, TMEM61, TMEM63A, TMEM79, TMEM8B, TMPRSS9, TNK2, TNPO2, TNRC18, TNS1, TNS3, TOB2, TOM1, TOM1L2, TOP2B, TOP3A, TOP3B, TOR3A, TOR4A, TP53I13, TPCN2, TPGS1, TPPP, TRABD, TRADD, TRAF2, TRAF7, TRAK1, TRAP1, TRAPPC2L, TRIB3, TRIM2, TRIM25, TRIM62, TRIOBP, TRIP13, TRMT44, TRMT61A, TRMU, TRPM4, TRPV1, TRPV2, TSC2, TSC22D1, TSC22D3, TSHZ3, TSKU, TSNARE1, TSNAXIP1, TSPAN14, TSPAN15, TSPAN31, TSPAN4, TSPOAP1, TSR2, TSR3, TTBK2, TTC12, TTC38, TTC6, TTL, TTLL12, TUBB6, TUBGCP2, TUSC1, TUT7, TWNK, TYK2, U2AF2, UAP1L1, UBA5, UBA7, UBE2E3, UBE2I, UBE2J2, UBE2M, UBE4B, UBL4A, UBN1, UBTF, UBXN6, UCHL5, UCK2, UCKL1, UCN, UNC119B, UNC93B1, UNK, UNKL, UPF1, UPK2, UQCC2, UQCC5, UQCR11, URB1, URB2, USF2, USP18, USP22, USP42, USP45, USP47, UTP18, UTS2B, UVSSA, VAC14, VAMP2, VAPA, VAV2, VGLL4, VIPR2, VPS18, VPS25, VPS26B, VPS26C, VPS37B, VPS37C, VPS4A, VPS53, VRK2, VRK3, VSIG10L, VWA2, WASHC1, WBP1L, WDR24, WDR27, WDR33, WDR5, WDR55, WDR86, WDR90, WHAMM, WHRN, WIPI2, WNK2, WNT9A, WRAP73, WWC1, XKR8, XRCC3, YARS1, YIPF2, YJU2, YTHDF1, YWHAZ, ZACN, ZBTB16, ZBTB25, ZBTB3, ZBTB39, ZBTB4, ZBTB47, ZC3H12A, ZC3H18, ZC3H3, ZC3H4, ZC3H7B, ZCCHC3, ZCCHC8, ZDHHC1, ZDHHC18, ZDHHC3, ZER1, ZFHX3, ZFP41, ZFPM1, ZFTRAF1, ZFX, ZFYVE21, ZFYVE28, ZHX2, ZMAT5, ZMYND19, ZNF132, ZNF135, ZNF212, ZNF273, ZNF276, ZNF282, ZNF316, ZNF319, ZNF324B, ZNF335, ZNF366, ZNF395, ZNF408, ZNF416, ZNF500, ZNF503, ZNF514, ZNF517, ZNF526, ZNF562, ZNF579, ZNF596, ZNF622, ZNF672, ZNF696, ZNF70, ZNF701, ZNF703, ZNF71, ZNF740, ZNF761, ZNF768, ZNF775, ZNF777, ZNF783, ZNF787, ZNF830, ZNF862, ZNF865, ZNF875, ZSCAN18, ZSCAN22, ZSWIM5, ZSWIM9, ZXDC, ZZEF1
